Paper: PMC3595034
Source: Rummagene, which extracts columns of genes from supplementary tables. Genes are given as human symbols even where the study used another organism, and not in the table's order.

Column: supp_evs128_Matsunami_revision_Suppl_Table2.xls-sheet1-Unnamed_8
Caption: Supplementary Data
Genes (192): NR2F2, BMP3, MECOM, NEUROD2, NPNT, CLK1, CPA1, GPC5, SORBS2, SHH, KCNK9, SEPTIN10, GPM6A, SLIT2, LRP12, TENM2, SLC6A18, ARL5C, ARL5A, VRK1, CUX2, FOXP1, SLC12A3, FOXO1, GRIA1, MACF1, CPA2, SLC12A2, FOXB2, BCL11A, NRXN3, BACE2, PBX1, SLC9A2, PRDM16, SMAD3, SLC4A4, HSF4, CERS6, POU3F2, ESRP1, SLC6A15, BCL11B, PLS3, ARSI, ING2, TOX3, PTCH2, OTX2, SOX6, EBF3, P4HA2, FOXP4, ZIC2, SGMS2, IHH, MEIS1, SOX14, ST8SIA4, OTX1, PIK3C2B, RHAG, HOXA5, NR2F1, RNF38, LMO3, FOXB1, ZIC3, SALL1, SOX2, ZNF503, LRP3, MEF2D, MBNL1, MEIS2, ARSJ, POU4F2, HOXD4, HMGB3, CERS3, ACTL6A, FOXP2, P4HA1, KANK1, NBEA, GNS, CLK3, GDF10, NFIB, ZFHX3, GPC3, TFAP2B, TOX, GPC2, CCNL1, KANK4, ENPP3, QSOX1, SLC12A1, INPP5D, SALL4, SH3RF3, R3HCC1, CLK4, VRK2, GRIA4, SH2D1A, FOXO3, POU3F1, GPC6, ST8SIA3, KCNK15, IRX5, BACE1, TSHZ1, TCF4, KHDRBS2, SLC9A3, MCTP1, ZFHX4, SALL3, ING1, MEF2A, MCTP2, SEC24C, NFIX, KHDRBS3, QSOX2, PDE4D, EVX2, SOX21, PLS1, NFIA, PLP1, TSHZ2, SLIT3, CUX1, SOX3, DNM1, ESRP2, ZNF521, SLC4A10, HOXB5, TCF12, ZNF703, NEUROD1, HMGB1, EVX1, MBNL2, ZEB2, ENPP2, GNB2, NRXN1, PIK3C2A, SEC24D, POU3F3, RHCG, RALB, GRIA2, DST, PBX3, SOX1, EBF1, RNF44, HOXA4, GRIA3, IRX3, TFAP2A, SLIT1, ZNF423, GNB4, SMAD2, PTCH1, ACTL6B, POU4F1, CCNL2, IRX1, ARSB, HSF2, MEF2C, SGMS1, LRBA, RALA, LMO1, SULF1, IRX2, DNM3, SOX5, PDE4B, TFAP2C, SEPTIN6, EGFL6
